Paper: PMC6934598
Source: Rummagene, which extracts columns of genes from supplementary tables. Genes are given as human symbols even where the study used another organism, and not in the table's order.

Column: 41598_2019_Article_56414.nxml--Target
Caption: rat crystalline lens was cultured in galactose-containing medium as a diabetic cataract model (Fig. **1**)  HAT inhibitor listp300/PCAFTIP60/MOZp300GCN5HATp300/CBPCBP/BRD4TIP60NAT10PCAFHIF1a/p300 complex
Genes (6): EP300 KAT2A KAT2B KAT5 NAT10 TMPRSS11D
